Paper: PMC9718398 (part 4 of 9)
Gene lists read by software from the paper's tables and supplementary files (Rummagene). Names were converted to human gene symbols, whatever the organism studied; row order is not kept.

Column: pgen.1010495.s006.xlsx-XRCC3_BioID-PreyGene
Genes (1972): AAAS, AAMDC, AAR2, AARS1, AARS2, AASDHPPT, AASS, ABCB10, ABCB7, ABCC9, ABCD3, ABCE1, ABCF1, ABCF2, ABCF3, ABI1, ABR, ACACA, ACACB, ACAD9, ACADSB, ACAP2, ACAT1, ACBD3, ACIN1, ACLY, ACO2, ACOT2, ACOT7, ACOT9, ACP1, ACSL3, ACSL4, ACTN4, ACTR1A, ADAM7, ADAMTS1, ADAR, ADD1, ADNP, ADPRS, ADRM1, ADSL, ADSS2, AFDN, AFG2A, AFG2B, AFG3L2, AGAP3, AGFG1, AGK, AGPAT1, AGPS, AHCTF1, AHCY, AHCYL2, AHNAK, AHSA1, AIFM1, AIMP1, AIMP2, AIP, AK1, AK2, AK6, AKAP8L, AKT1, ALDH18A1, ALDH4A1, ALDOA, ALG5, ALYREF, AMER1, ANAPC1, ANAPC4, ANAPC7, ANKFY1, ANKLE2, ANKRD28, ANP32E, ANXA11, ANXA2, ANXA4, ANXA5, ANXA6, ANXA7, AP1B1, AP1G1, AP1M1, AP1S1, AP2A1, AP2A2, AP2B1, AP2M1, AP2S1, AP3B1, AP3D1, AP3M1, AP3S1, APC, APEX1, APH1A, API5, APPL1, APRT, AQR, ARAF, ARCN1, ARF1, ARF4, ARF5, ARF6, ARFGAP1, ARG1, ARHGDIA, ARHGEF2, ARHGEF3, ARID1A, ARID3B, ARIH1, ARIH2, ARL1, ARL6IP4, ARL6IP5, ARL8B, ARMC6, ARPIN-AP3S2, ASCC3, ASH2L, ASNS, ASPH, ASS1, ATAD1, ATAD2, ATAD3A, ATAD5, ATG9A, ATIC, ATP13A1, ATP1A1, ATP1A3, ATP1B3, ATP2A2, ATP2B1, ATP5F1C, ATP5IF1, ATP5MF-PTCD1, ATP5MG, ATP5MK, ATP5PB, ATP5PO, ATP6AP2, ATP6V1B2, ATP6V1C1, ATP6V1H, ATRX, ATXN10, ATXN2, ATXN2L, AURKAIP1, AURKB, AUTS2, B3GLCT, BABAM1, BABAM2, BAG2, BAZ1A, BAZ1B, BAZ2A, BBX, BCCIP, BCL2L2-PABPN1, BCL9L, BCLAF1, BCOR, BEX3, BIRC6, BLM, BLVRA, BLVRB, BMS1, BOD1L1, BOP1, BPHL, BPTF, BRAP, BRCA2, BRD2, BRD4, BRIX1, BROX, BTAF1, BTF3, BUB3, BYSL, BZW1, C11orf58, C17orf75, C1QBP, C1orf52, C6orf120, C9, CA2, CACNA1D, CACTIN, CACYBP, CAD, CALR, CAMK2D, CAMK2G, CAND1, CAND2, CANX, CAP1, CARM1, CARS1, CASP8, CASP8AP2, CBX1, CBX3, CBX5, CC2D1A, CCAR1, CCAR2, CCDC43, CCDC47, CCDC6, CCNT1, CCP110, CCT2, CCT3, CCT4, CCT5, CCT6A, CCT7, CCT8, CD2AP, CDC123, CDC23, CDC37, CDC42, CDC42BPA, CDC5L, CDC73, CDCA2, CDK1, CDK11A, CDK12, CDK2, CDK4, CDK5, CDK6, CDKN2AIP, CDS2, CDV3, CEBPZ, CELF1, CENPV, CEP170, CEP41, CFAP20, CFAP298, CFDP1, CFL2, CHAF1B, CHAMP1, CHD1, CHD3, CHD4, CHD7, CHD8, CHERP, CHID1, CHMP2A, CHORDC1, CHTF18, CHTOP, CIAPIN1, CIC, CIP2A, CIZ1, CKAP4, CKAP5, CKB, CLASP1, CLIC1, CLIC4, CLINT1, CLK3, CLN6, CLPB, CLPP, CLPTM1, CLPTM1L, CLUH, CMAS, CMPK1, CMTR1, CNDP2, CNIH4, CNN3, CNOT1, CNOT10, CNOT11, CNOT2, CNOT3, COASY, COG1, COG6, COIL, COL6A5, COLGALT1, COMMD4, COPA, COPB1, COPE, COPG1, COPG2, COPS2, COPS3, COPS4, COPS5, COPS6, COPS7A, COPS7B, COPS8, COPZ1, COQ8A, CORO1B, CORO7, COX15, COX17, CPNE1, CPNE8, CPSF1, CPSF2, CPSF3, CPSF6, CPSF7, CPVL, CRK, CRKL, CRNKL1, CRYZ, CS, CSDE1, CSE1L, CSK, CSNK1D, CSNK1E, CSNK2A1, CSNK2A2, CSNK2B, CSRP2, CSTB, CSTF2T, CSTF3, CSTPP1, CTBP1, CTBP2, CTCF, CTDP1, CTNNB1, CTNNBL1, CTPS1, CTPS2, CTR9, CTSB, CTTN, CUL1, CUL2, CUL3, CUL4A, CUL4B, CUL5, CUX1, CUX2, CWC15, CWC22, CWF19L1, CYB5R3, CYFIP1, CYFIP2, CYP51A1, DAD1, DAP3, DARS2, DBNL, DCLK1, DCP1A, DCPH1, DCTN1, DCXR, DDB1, DDOST, DDX1, DDX10, DDX18, DDX19A, DDX20, DDX21, DDX23, DDX24, DDX27, DDX39A, DDX39B, DDX3X, DDX41, DDX42, DDX46, DDX47, DDX49, DDX50, DDX52, DDX54, DDX55, DDX56, DDX6, DHCR7, DHFR, DHX16, DHX29, DHX30, DHX36, DHX38, DHX40, DHX57, DIAPH1, DIDO1, DIMT1, DIS3, DKC1, DLAT, DLD, DLG1, DLL4, DMAP1, DMRTB1, DMXL1, DNAAF10, DNAAF5, DNAH14, DNAJA1, DNAJA2, DNAJA3, DNAJB1, DNAJC10, DNAJC11, DNAJC21, DNAJC3, DNAJC7, DNAJC8, DNM1L, DNM2, DNMT1, DNMT3A, DNTTIP2, DOCK7, DPM1, DPP3, DPY30, DPYSL2, DPYSL3, DPYSL5, DRG1, DRG2, DSC1, DSG1, DSP, DST, DSTN, DTYMK, DUS3L, DUT, DVL2, DVL3, DYNC1H1, DYNC1I2, DYNC1LI1, DYNC1LI2, DYNLL1, DYNLRB1, DYNLT1, E2F6, EBP, ECH1, ECI2, ECPAS, EDC3, EDC4, EEF1A2, EEF1E1, EEF2, EEFSEC, EFHD1, EFHD2, EFL1, EFTUD2, EGLN1, EHD4, EIF1AY, EIF2AK2, EIF2B1, EIF2B3, EIF2B4, EIF2D, EIF2S2, EIF2S3, EIF3A, EIF3B, EIF3C, EIF3D, EIF3E, EIF3F, EIF3G, EIF3I, EIF3L, EIF3M, EIF4A1, EIF4A2, EIF4A3, EIF4E, EIF4E2, EIF4G1, EIF4G2, EIF4H, EIF5, EIF5A, EIF5B, ELAC2, ELAVL1, ELOA, ELOC, ELP1, ELP3, ELP4, EMC1, EMC3, EMD, EML4, EMSY, ENAH, ENO1, ENOPH1, EPB41, EPB41L2, EPB41L3, EPPK1, EPRS1, EPS15, ERBIN, ERCC4, ERGIC3, ERI1, ERLIN1, ERLIN2, ESF1, ESRRA, ESYT1, ESYT2, ETF1, ETFA, ETFB, EXOC4, EXOSC10, EXOSC3, EXOSC7, EXOSC8, EXOSC9, EYA3, EZR, FAF1, FAF2, FAM120A, FAM50A, FAM91A1, FANCD2, FANCI, FAR1, FARP1, FARP2, FARSA, FARSB, FASN, FASTKD2, FASTKD4, FBL, FBRSL1, FBXO17, FBXO7, FDPS, FDXR, FEN1, FERMT2, FH, FHL1, FHOD1, FIP1L1, FIRRM, FKBP4, FKBP5, FKBP8, FLAD1, FLII, FLNB, FLOT1, FLOT2, FMR1, FOXK1, FSCN1, FSIP2, FTO, FTSJ3, FUBP3, FUS, FXR1, FXR2, FYN, G3BP1, G3BP2, G6PD, GABPA, GAK, GALK1, GANAB, GAPDH, GAPVD1, GART, GATAD2A, GATAD2B, GATB, GBF1, GCLC, GCLM, GCN1, GDI1, GDI2, GEMIN4, GEMIN5, GFM1, GFPT1, GIGYF2, GIT1, GIT2, GK, GLMN, GLRX3, GLS, GLUD1, GLYR1, GMPPA, GMPS, GNA11, GNAI2, GNAI3, GNAS, GNB4, GNL1, GNL2, GNL3, GNPAT, GOLPH3, GORASP2, GPALPP1, GPATCH1, GPI, GPKOW, GPN3, GPR180, GPS1, GRSF1, GRWD1, GSE1, GSK3A, GSPT1, GSR, GSTK1, GTF2A1, GTF2E2, GTF2F2, GTF2I, GTF3C1, GTF3C3, GTF3C4, GTF3C5, GTPBP1, GTPBP4, GXYLT1, GYS1, H2AC1, H2AC19, H2AC8, H2AZ1, H2BC26, H2BC3, H2BC5, H3C7, H4C11, HACD3, HACL2, HADH, HADHA, HADHB, HAT1, HAX1, HBS1L, HCFC1, HDAC1, HDAC2, HDAC6, HDGF, HDGFL2, HDHD5, HDLBP, HEATR1, HEATR3, HECTD1, HELLS, HERC2, HEXIM1, HIGD1A, HK1, HLCS, HM13, HMGB1, HMGN2, HMGXB4, HNRNPDL, HNRNPF, HNRNPH3, HNRNPLL, HNRNPUL1, HNRNPUL2, HP1BP3, HPF1, HSD17B10, HSD17B12, HSD17B4, HSDL2, HSP90B1, HSPA14, HSPA2, HSPA4, HSPA4L, HSPB1, HSPH1, HTATSF1, HTT, HUWE1, HYOU1, IARS1, IARS2, ICMT, IDH2, IDH3B, IFRD1, IGF2BP2, IGF2BP3, IK, ILKAP, IMMT, IMP3, INF2, INTS14, INTS2, INTS3, INTS7, IPO11, IPO4, IPO5, IPO7, IPO9, IQCB1, IQGAP1, IQGAP2, IRF2BP1, IRS4, ISOC2, ITPA, ITPKB, ITPR3, JAGN1, JMJD1C, JPT1, JPT2, JUP, KAT7, KBTBD7, KCMF1, KDM1A, KDM2B, KDM3B, KHDRBS1, KHSRP, KIF1A, KIF21A, KIF22, KIF23, KIF2A, KIF2C, KIF3A, KIF4A, KIF5B, KIFBP, KIFC1, KMT2A, KMT2B, KNL1, KNOP1, KPNA1, KPNA2, KPNA3, KPNA4, KPNA6, KPNB1, KRI1, KRR1, KRTCAP2, LAGE3, LAMC1, LARP1, LARP4, LARS1, LARS2, LAS1L, LBR, LCLAT1, LDHA, LDHB, LEMD3, LENG8, LEO1, LIG1, LIG3, LIMA1, LMAN1, LMF2, LMNA, LMNB1, LMNB2, LONP1, LPCAT1, LRBA, LRP2, LRPPRC, LRRC40, LRRC41, LRWD1, LSG1, LSM12, LTA4H, LTN1, LTV1, LUC7L2, LUC7L3, LYPLA2, LYZ, MACF1, MACROH2A1, MACROH2A2, MAD2L1, MAGED2, MAGOH, MAIP1, MAK16, MANF, MAP1B, MAP1LC3B, MAP1S, MAP2K1, MAP2K2, MAP2K3, MAP2K7, MAP4, MAP4K4, MAP7D1, MAPK1, MAPK14, MAPK3, MAPRE1, MAPRE2, MARK1, MARK2, MARK3, MASTL, MATR3, MBD1, MBD2, MBD3, MBOAT7, MCCC1, MCCC2, MCM2, MCM3, MCM4, MCM5, MCM6, MCM7, MCMBP, MDC1, MDN1, MED1, MED24, MFAP1, MGA, MKI67, MKRN2, MLF2, MLLT11, MMS19, MNX1, MOB1A, MON2, MORC2, MORC3, MOV10, MPC2, MPDU1, MPHOSPH10, MPHOSPH8, MPI, MPP1, MRE11, MRI1, MRPL10, MRPL13, MRPL14, MRPL22, MRPL24, MRPL28, MRPL3, MRPL37, MRPL39, MRPL45, MRPL48, MRPS14, MRPS2, MRPS21, MRPS22, MRPS27, MRPS30, MRPS34, MRPS35, MRPS5, MRPS9, MRTFB, MRTO4, MSH2, MSH3, MSH6, MSMO1, MSN, MT-CO2, MT-CO3, MTA1, MTA2, MTCH1, MTCH2, MTHFD1, MTHFD1L, MTREX, MTX1, MYBBP1A, MYBL2, MYO19, MYO1B, MYO1D, MYO6, NAA10, NAA15, NAA16, NAA25, NAA50, NACA, NACC1, NAMPT, NANS, NAP1L1, NAP1L4, NARS1, NASP, NAT10, NBAS, NBN, NCAPD2, NCAPD3, NCAPG, NCAPH, NCBP1, NCKAP1, NCLN, NCOR1, NDRG1, NDUFA10, NDUFA6, NDUFA9, NDUFS1, NEDD8-MDP1, NEFL, NEK3, NEK9, NELFB, NELFE, NFIA, NFIC, NFRKB, NFS1, NIFK, NIP7, NIPBL, NIPSNAP1, NIPSNAP2, NISCH, NKRF, NMD3, NME1, NNT, NOC2L, NOC3L, NOC4L, NOL10, NOL11, NOL6, NOL8, NOL9, NOLC1, NOP14, NOP2, NOP56, NOP58, NOPCHAP1, NPAT, NPEPPS, NPLOC4, NPM3, NR3C1, NSD1, NSD3, NSDHL, NSF, NSFL1C, NSUN2, NT5DC2, NTMT1, NUB1, NUBP2, NUCKS1, NUDC, NUDCD2, NUDCD3, NUDT19, NUDT2, NUDT21, NUDT4, NUFIP2, NUMA1, NUP107, NUP133, NUP153, NUP155, NUP160, NUP188, NUP205, NUP210, NUP214, NUP42, NUP50, NUP85, NUP93, NUP98, NVL, NXF1, NXN, OAT, OBSCN, OCRL, OGA, OGDH, OGT, OLA1, OPA1, ORC2, ORC3, ORC4, ORC5, OSBPL11, OSBPL8, OSBPL9, OSGEP, OTUB1, OXCT1, OXSR1, P3H1, P4HA1, PA2G4, PAF1, PAFAH1B1, PAFAH1B3, PAICS, PAK2, PAK4, PALB2, PALD1, PANK2, PANK4, PAPOLA, PAPSS1, PAPSS2, PARD3, PARN, PASK, PATL1, PAXBP1, PBRM1, PC, PCBP1, PCBP2, PCCA, PCCB, PCID2, PCK2, PCM1, PCMT1, PCNA, PCNP, PDAP1, PDCD11, PDCD2L, PDCD5, PDCD6, PDCD6IP, PDE12, PDHA1, PDHX, PDIA3, PDIA4, PDIA6, PDK3, PDLIM1, PDLIM5, PDP1, PDS5A, PDS5B, PDXDC1, PDXP, PEG10, PELO, PES1, PFAS, PFDN2, PFKL, PFKM, PFKP, PFN1, PFN2, PGAM5, PGD, PGK1, PGM3, PGP, PHAX, PHB1, PHB2, PHC3, PHF3, PHF5A, PHF6, PHF8, PHGDH, PHIP, PIAS1, PICALM, PIGS, PIH1D1, PIK3C3, PIN4, PIP4K2C, PITPNB, PITRM1, PKM, PKN1, PKN2, PLCE1, PLCG1, PLEC, PLOD1, PLOD2, PLOD3, PLPBP, PLRG1, PLS1, PLS3, PML, PMPCA, PMPCB, PMS1, PNISR, PNKP, PNN, PNO1, POGLUT3, POGZ, POLD1, POLD2, POLD3, POLDIP3, POLR1A, POLR1B, POLR1C, POLR2A, POLR2B, POLR2C, POLR2E, POLR2H, POLR3A, POLRMT, PON2, POP1, POR, PPA1, PPA2, PPAN-P2RY11, PPFIA1, PPHLN1, PPIA, PPIB, PPIH, PPIL1, PPIL4, PPIP5K2, PPM1F, PPM1G, PPME1, PPP1CA, PPP1CC, PPP1R10, PPP1R2, PPP1R7, PPP1R8, PPP2R1A, PPP2R2A, PPP2R5D, PPP4C, PPP4R1, PPP4R2, PPP4R3A, PPP5C, PPP6C, PQBP1, PRDM5, PRDX2, PRDX3, PRDX6, PREP, PRIM1, PRKAA1, PRKAB1, PRKACA, PRKAG1, PRKAR1A, PRKAR2A, PRKAR2B, PRKCA, PRKCD, PRKCI, PRKDC, PRKRA, PRMT1, PRMT6, PRORP, PRP4K, PRPF19, PRPF3, PRPF38A, PRPF4, PRPF40A, PRPF6, PRPS2, PRRC2A, PRRC2C, PRUNE1, PSIP1, PSMA1, PSMA2, PSMA4, PSMA7, PSMC1, PSMC2, PSMC3, PSMC4, PSMC5, PSMC6, PSMD1, PSMD10, PSMD11, PSMD12, PSMD13, PSMD14, PSMD2, PSMD3, PSMD4, PSMD6, PSMD7, PSMD8, PSME3, PSMF1, PSPC1, PTBP1, PTBP2, PTBP3, PTCD3, PTGES3, PTGR3, PTPA, PTPMT1, PTPN1, PTPN11, PTPN23, PTPN9, PTRH2, PUF60, PUM1, PUM3, PURA, PURB, PUS1, PUS7, PWP2, PYCR2, PYCR3, PYGB, PYGL, QRICH1, QSER1, RAB10, RAB11B, RAB12, RAB14, RAB1A, RAB1B, RAB21, RAB2A, RAB2B, RAB34, RAB38, RAB3GAP2, RAB4B, RAB5A, RAB5B, RAB5C, RAB7A, RAB8A, RABL6, RAC2, RACGAP1, RACK1, RAD21, RAD50, RAD51C, RAE1, RAI1, RALY, RAN, RANBP1, RANBP2, RANBP3, RANBP6, RANGAP1, RAP1B, RAPGEF6, RARS1, RASA1, RASA2, RAVER1, RB1, RBBP4, RBBP6, RBBP7, RBBP9, RBFOX2, RBM12, RBM12B, RBM14, RBM14-RBM4, RBM15, RBM17, RBM22, RBM25, RBM26, RBM27, RBM28, RBM33, RBM34, RBM39, RBM5, RBMX, RCC1, RCC2, RDH11, RECQL, RELA, REXO4, RFC1, RFC2, RFC3, RFC4, RFC5, RFX1, RFX5, RHEB, RHOA, RHOG, RHOT2, RIF1, RING1, RNASEH2B, RNASEH2C, RNF113A, RNF2, RNF40, RNPEP, RNPS1, RO60, ROCK2, RPA1, RPA2, RPA3, RPAP1, RPAP3, RPF2, RPL14, RPL18A, RPL22, RPL24, RPL26, RPL26L1, RPL27A, RPL28, RPL29, RPL32, RPL34, RPL35, RPL35A, RPL36A, RPL36AL, RPL37, RPL37A, RPL7L1, RPN1, RPN2, RPRD1B, RPRD2, RPS10, RPS10-NUDT3, RPS12, RPS13, RPS15, RPS17, RPS21, RPS23, RPS24, RPS27, RPS27A, RPS27L, RPS29, RPS6KA3, RPS6KB1, RPS7, RPSA, RPTOR, RPUSD4, RRAS2, RREB1, RRP12, RRP1B, RRP8, RRS1, RSF1, RSL1D1, RSRC2, RSU1, RTCA, RTCB, RTF1, RTKN, RTL8C, RTN4, RTRAF, RUVBL1, SACM1L, SAE1, SAFB, SALL2, SAMHD1, SAP18, SAP30BP, SAR1A, SART1, SART3, SATB2, SATL1, SBDS, SBF1, SCAF1, SCAF11, SCAF4, SCAMP3, SCCPDH, SCFD1, SCML2, SCO2, SCRIB, SCYL2, SDCBP, SEC11A, SEC16A, SEC22B, SEC23A, SEC23B, SEC23IP, SEC24A, SEC24C, SEC61A1, SEC63, SEH1L, SELENOF, SELENOO, SEMA3G, SENP3, SEPTIN11, SEPTIN2, SEPTIN7, SEPTIN9, SERBP1, SERPINB6, SERPINH1, SET, SETD2, SF1, SF3A1, SF3A2, SF3A3, SF3B2, SF3B4, SF3B5, SF3B6, SFSWAP, SFXN1, SGO2, SHPK, SIN3A, SIN3B, SIRT5, SIX4, SKIC2, SKIC3, SKP2, SLC16A1, SLC1A5, SLC25A1, SLC25A10, SLC25A11, SLC25A12, SLC25A13, SLC25A22, SLC25A24, SLC25A3, SLC25A4, SLC27A2, SLC27A3, SLC29A1, SLC4A7, SLC7A5, SLFN11, SLIT2, SLK, SLTM, SLU7, SLX9, SMAD2, SMAD4, SMAP1, SMARCA1, SMARCA4, SMARCA5, SMARCB1, SMARCC2, SMARCD2, SMARCE1, SMC1A, SMC2, SMC3, SMC4, SMC5, SMCHD1, SMG9, SMN2, SMNDC1, SND1, SNRNP200, SNRNP40, SNRPA, SNRPA1, SNRPB2, SNRPD2, SNRPE, SNRPF, SNRPG, SNTB2, SNU13, SNW1, SNX2, SNX27, SNX4, SNX6, SON, SORL1, SOWAHC, SP1, SP140, SP3, SPAG9, SPART, SPCS3, SPEN, SPOUT1, SPTBN2, SQSTM1, SREK1, SRM, SRP14, SRP68, SRP72, SRP9, SRPK1, SRPRA, SRPRB, SRRM1, SRRM2, SRRT, SRSF1, SRSF10, SRSF11, SRSF2, SRSF3, SRSF4, SRSF6, SRSF7, SSB, SSBP1, SSR4, SSRP1, ST13, STAG2, STAT1, STAT3, STAT5B, STAU1, STEEP1, STIP1, STK24, STK3, STK4, STMN1, STOML2, STRAP, STT3A, STT3B, STUB1, STXBP2, STXBP3, SUB1, SUCLA2, SUCLG1, SUCLG2, SUDS3, SUGP1, SUGP2, SUGT1, SULT1A1, SUMO1, SUMO2, SUN1, SUPT16H, SUPT4H1, SUPT5H, SUPT6H, SURF4, SURF6, SUZ12, SYMPK, TACO1, TAF15, TAF9B, TAGLN2, TALDO1, TAMM41, TAP1, TARDBP, TARS1, TARS2, TASOR, TBC1D15, TBC1D4, TBC1D9B, TBCB, TBCD, TBCE, TBK1, TBL2, TBL3, TCERG1, TCF20, TCOF1, TCP1, TECR, TES, TEX10, TFAP2A, TFDP1, TFIP11, TFRC, TGFBI, THEM6, THOC2, TIGAR, TIMM23B, TIMM44, TIMM50, TIPRL, TJP2, TK1, TKT, TLE3, TLK2, TLN1, TM9SF3, TMED10, TMED2, TMED5, TMEM165, TMEM209, TMEM33, TMEM41B, TMEM97, TMPO, TMT1A, TMTC3, TNIK, TNPO1, TNPO2, TNPO3, TNRC6B, TOE1, TOMM22, TOMM40, TOP1, TOP2A, TOP2B, TOR1A, TOR1AIP1, TOR1AIP2, TOX4, TP53, TP53BP1, TP53RK, TPP2, TPR, TPX2, TRA2A, TRA2B, TRABD, TRAFD1, TRAP1, TRAPPC2, TRIM24, TRIM25, TRIM33, TRIO, TRIP12, TRIP13, TRIP6, TRIR, TRMT10C, TRMT1L, TRMT5, TRNT1, TSEN34, TSFM, TSLIG3A, TSLIG3B, TSNAX, TSR1, TTC27, TTC28, TTC4, TTI1, TTK, TTLL12, TUBG1, TUBGCP2, TUBGCP4, TUFM, TWF1, TWF2, TXNDC5, TXNDC9, TXNL1, TYMS, U2AF1, U2AF2, U2SURP, UAP1, UBA1, UBA2, UBAP2L, UBE2D3, UBE2E3, UBE2I, UBE2M, UBE2N, UBE2O, UBE2S, UBE2Z, UBLCP1, UBP1, UBR4, UBR5, UBXN6, UCHL1, UCHL5, UCK2, UFL1, UFM1, UGGT1, UGP2, UGT8, UHRF1, UIMC1, UMPS, UNC45A, UPF1, UQCR10, UQCRC1, UQCRC2, UQCRFS1, USO1, USP10, USP11, USP14, USP24, USP37, USP39, USP48, USP7, USP9X, UTP14A, UTP15, UTP18, UTP20, UTP3, UTP4, UTP6, UTRN, VAC14, VANGL1, VARS1, VBP1, VCP, VCPIP1, VDAC1, VDAC2, VDAC3, VIRMA, VMP1, VPS26A, VPS26B, VPS33B, VPS35, VPS45, VPS51, VPS52, VPS53, VRK1, VTA1, WAC, WAPL, WARS1, WBP11, WDHD1, WDR12, WDR18, WDR3, WDR36, WDR43, WDR62, WDR70, WDR75, WDR82, WDTC1, WIPI2, WIZ, WNK1, WRNIP1, XAB2, XDH, XIAP, XPC, XPO1, XPO4, XPO5, XPO7, XPOT, XRCC1, XRCC3, XRN2, YARS1, YARS2, YBX1, YES1, YIF1A, YIF1B, YIPF5, YJU2, YLPM1, YTHDC1, YTHDC2, YTHDF1, YTHDF2, YTHDF3, YWHAB, YWHAE, YWHAG, YWHAH, YWHAQ, YWHAZ, YY1, ZBTB21, ZBTB33, ZBTB9, ZC3H11A, ZC3H14, ZC3H18, ZC3H4, ZC3HAV1, ZC3HC1, ZCCHC8, ZDBF2, ZFR, ZHX3, ZMYM2, ZMYM4, ZMYND8, ZNF24, ZNF280C, ZNF281, ZNF318, ZNF326, ZNF384, ZNF451, ZNF516, ZNF536, ZNF598, ZNF609, ZNF622, ZNF638, ZNF687, ZNF711, ZNF8, ZRANB2, ZW10, ZYX

Column: pgen.1010495.s010.xlsx-Olivieri_et_al-Genes; pgen.1010495.s012.xlsx-Fig3B_table-PreyGene
Caption: cellulo, we intersected their respective BioID, thereby identifying 945 common proximal interactors (Fig 3A, **S5 Table**)  Characterization of the common proximal interactors of the RAD51 paralogs.(XLSX)  Click here for additional data file
Genes (736): AASS, ABCB10, ABCB7, ABCD3, ABCF1, ABCF2, ACADSB, ACIN1, ACOT7, ACOT9, ACSL3, ACTN4, ACTR1A, ADAR, ADD1, ADNP, ADRM1, AGPAT1, AHCTF1, AHSA1, AIFM1, AIMP1, AIMP2, AKAP8L, ALDH18A1, ALYREF, ANAPC7, ANP32E, ANXA2, AP2M1, AP3B1, AP3D1, AP3M1, AP3S1, API5, ARCN1, ARF1, ARF5, ARF6, ARG1, ARHGEF2, ARID1A, ARID3B, ARL1, ARL6IP4, ASCC3, ATAD1, ATAD3A, ATP1A1, ATP2B1, ATP6V1H, ATRX, ATXN10, AURKB, BAG2, BAZ1A, BAZ1B, BAZ2A, BCCIP, BCLAF1, BCOR, BLM, BLVRA, BMS1, BOD1L1, BOP1, BPTF, BRCA2, BRD2, BRIX1, BTAF1, BUB3, C11orf58, C17orf75, C1QBP, C6orf120, CAD, CAMK2D, CAND1, CANX, CBX1, CBX5, CCAR1, CCAR2, CCNT1, CCT4, CCT5, CCT8, CDC5L, CDC73, CDCA2, CDK11A, CDK12, CDK2, CDKN2AIP, CEBPZ, CENPV, CEP170, CHAMP1, CHD1, CHD3, CHD7, CHD8, CHERP, CHTF18, CIAPIN1, CIC, CKAP5, CLINT1, CLPTM1L, CMAS, CNIH4, CNN3, CNOT1, COIL, COPB1, COPS4, CORO1B, COX17, CPNE1, CPSF2, CPSF6, CPSF7, CRK, CRKL, CRNKL1, CSE1L, CSNK2A1, CSNK2A2, CSNK2B, CTBP2, CTPS1, CTR9, CTTN, CUL1, CUL4B, CUX1, CWC22, CYFIP1, DCLK1, DCTN1, DCXR, DDX1, DDX19A, DDX21, DDX23, DDX24, DDX27, DDX39A, DDX39B, DDX3X, DDX42, DDX50, DDX54, DHCR7, DHX16, DHX29, DHX30, DHX38, DHX40, DIAPH1, DIDO1, DIMT1, DIS3, DLAT, DLD, DNAJA3, DNAJC10, DNAJC11, DNM1L, DNM2, DNMT1, DNTTIP2, DPM1, DPY30, DRG1, DSC1, DSG1, DSP, DUT, DVL2, DYNC1H1, DYNC1LI1, E2F6, ECH1, EDC4, EEF1A2, EFTUD2, EIF2S3, EIF3A, EIF3B, EIF3D, EIF3E, EIF3G, EIF3L, EIF3M, EIF4A1, EIF4G1, ELAVL1, EMD, ENO1, EPB41, EPB41L2, EPB41L3, EPPK1, EPRS1, ERLIN2, ESF1, ESYT1, ESYT2, ETFA, EXOSC10, FAF2, FAM120A, FANCI, FAR1, FASN, FIP1L1, FLOT1, FTSJ3, FUBP3, FUS, G3BP1, GANAB, GAPDH, GART, GATAD2A, GATAD2B, GCLM, GEMIN4, GFPT1, GIGYF2, GLUD1, GLYR1, GNAS, GNL2, GNL3, GPATCH1, GRSF1, GRWD1, GSE1, GSK3A, GTF2A1, GTF2E2, GTF2F2, GTF2I, GTF3C3, GTF3C5, GTPBP1, GTPBP4, H2BC26, H3C7, HACL2, HAT1, HCFC1, HDAC1, HDAC2, HDLBP, HEATR1, HELLS, HMGN2, HMGXB4, HNRNPDL, HNRNPF, HNRNPH3, HNRNPUL1, HNRNPUL2, HP1BP3, HSD17B10, HSD17B12, HSDL2, HSP90B1, HSPA4, HSPB1, HTATSF1, HUWE1, HYOU1, IDH3B, IGF2BP2, IGF2BP3, IK, IMMT, INTS3, INTS7, IPO11, IPO4, IPO5, IPO7, IPO9, IQGAP1, IRS4, ITPR3, JMJD1C, JUP, KAT7, KDM1A, KDM3B, KHDRBS1, KHSRP, KIF22, KIF23, KIF2A, KIF4A, KIF5B, KIFC1, KMT2A, KNOP1, KPNA1, KPNA2, KPNA3, KPNA6, KRI1, LARP1, LARS1, LBR, LDHA, LDHB, LEMD3, LENG8, LEO1, LIG3, LIMA1, LMNA, LMNB1, LMNB2, LPCAT1, LRRC40, LRRC41, LRWD1, LSM12, MACROH2A1, MAGED2, MAP1B, MAP2K2, MAP2K3, MAP4, MAP4K4, MAPRE2, MATR3, MBD3, MCM2, MCM4, MCM5, MCM6, MDC1, MDN1, MED1, MFAP1, MGA, MKI67, MLF2, MMS19, MON2, MORC3, MPC2, MPHOSPH10, MRTO4, MSH2, MSH3, MSH6, MTA1, MTA2, MTHFD1, MTHFD1L, MYBBP1A, MYO1B, MYO1D, MYO6, NACC1, NAMPT, NAP1L1, NASP, NAT10, NBN, NCAPH, NCBP1, NCLN, NCOR1, NDUFA10, NDUFA9, NDUFS1, NELFE, NFIA, NKRF, NMD3, NOC2L, NOC3L, NOC4L, NOL9, NOLC1, NOP2, NOP56, NPEPPS, NPM3, NSD1, NSUN2, NT5DC2, NUBP2, NUCKS1, NUDC, NUFIP2, NUMA1, NUP107, NUP133, NUP153, NUP155, NUP188, NUP205, NUP214, NUP50, NUP93, NUP98, NVL, NXF1, OGA, OGT, OPA1, ORC2, OSBPL8, P4HA1, PA2G4, PAF1, PAPOLA, PAXBP1, PCBP1, PCBP2, PCID2, PCMT1, PCNP, PDCD11, PDCD5, PDCD6, PDCD6IP, PDIA6, PDS5A, PDS5B, PFKL, PFKP, PGAM5, PHB1, PHF6, PHF8, PHGDH, PHIP, PKM, PKN2, PLEC, PNISR, PNN, POGZ, POLD1, POLDIP3, POLR1C, POLR2A, PPIH, PPIL1, PPM1F, PPP1CA, PPP1CC, PPP1R10, PPP2R2A, PRDX2, PRDX3, PRDX6, PRKAG1, PRMT1, PRP4K, PRPF3, PRPF4, PRPS2, PSIP1, PSMC1, PSMC2, PSMC4, PSMD2, PSMD4, PSMD6, PSME3, PSPC1, PTBP1, PTGR3, PURA, PYGB, PYGL, RAB1B, RAB21, RAB5C, RAD50, RAD51B, RAD51C, RAD51D, RAI1, RALY, RANBP1, RANBP2, RANBP3, RANGAP1, RAVER1, RB1, RBBP4, RBBP6, RBBP7, RBFOX2, RBM14, RBM15, RBM17, RBM25, RBM26, RBM27, RBM28, RBM33, RBM34, RBM39, RCC2, RFC1, RFC2, RFX1, RHEB, RIF1, RNF2, RO60, RPN2, RPRD2, RPTOR, RRP12, RRP1B, RRS1, RSL1D1, RTF1, RTN4, SAE1, SAFB, SALL2, SAMHD1, SAP18, SAP30BP, SART1, SART3, SCFD1, SCML2, SEC24C, SEC61A1, SEC63, SEMA3G, SERBP1, SERPINH1, SET, SF1, SF3A1, SF3B2, SF3B4, SF3B5, SFXN1, SIN3A, SIN3B, SKIC2, SLC16A1, SLC1A5, SLC25A1, SLC25A10, SLC25A11, SLC25A13, SLC25A22, SLC25A3, SLC25A4, SLU7, SMARCA1, SMARCA4, SMARCA5, SMARCB1, SMARCC2, SMARCD2, SMARCE1, SMC1A, SMC4, SMCHD1, SND1, SNRNP200, SNRNP40, SNRPA, SNW1, SNX2, SON, SPEN, SREK1, SRP68, SRP9, SRPK1, SRPRB, SRRM1, SRRM2, SRRT, SRSF10, SRSF11, SRSF2, SRSF3, SRSF4, SRSF6, SRSF7, SSB, SSR4, SSRP1, STAG2, STAT1, STAT3, STAU1, STEEP1, STMN1, STOML2, STRAP, STT3A, SUCLA2, SUDS3, SUGP1, SUGP2, SUPT5H, SUPT6H, SURF4, TAF15, TAGLN2, TBL3, TCERG1, TCF20, TCOF1, TECR, TEX10, TFAP2A, TFIP11, THOC2, TIMM44, TIMM50, TIPRL, TK1, TKT, TLE3, TLN1, TMED10, TMEM165, TMEM33, TMPO, TMTC3, TNPO3, TOE1, TOMM22, TOP2A, TOP2B, TOR1AIP2, TOX4, TP53, TP53BP1, TPR, TPX2, TRA2A, TRA2B, TRAP1, TRIM25, TRIM33, TRIP12, TRIP13, TRMT10C, TRMT1L, TSFM, TUBG1, TUBGCP2, TUFM, TXNL1, U2AF2, U2SURP, UBE2O, UBLCP1, UBR4, UBR5, UNC45A, UQCRC2, UQCRFS1, USP48, USP7, USP9X, UTP14A, UTP15, UTP18, UTP20, VCPIP1, VDAC1, VDAC2, VDAC3, VMP1, VPS52, WARS1, WBP11, WDHD1, WDR12, WDR3, WDR36, WDR70, WDR82, WIZ, WRNIP1, XDH, XIAP, XPO1, XPO5, XPOT, XRCC2, XRCC3, YBX1, YLPM1, YTHDC2, YTHDF1, YWHAB, YWHAE, YY1, ZBTB33, ZBTB9, ZC3H11A, ZC3H14, ZC3H18, ZC3H4, ZC3HAV1, ZC3HC1, ZDBF2, ZFR, ZHX3, ZMYM2, ZMYM4, ZMYND8, ZNF280C, ZNF281, ZNF318, ZNF326, ZNF384, ZNF451, ZNF609, ZNF622, ZNF638, ZRANB2

Column: pgen.1010495.s017.xlsx-Sheet_1-Bait; pgen.1010495.s015.xlsx-Sheet_1-Bait; pgen.1010495.s012.xlsx-Fig3B_table-Bait
Caption: 6.31x10-8, as being significantly enriched in cluster 1 (S4B and S4C Figs, S11 and **S12**)  Clustering of the different proximal interactors of the classical RAD51 paralogs under HU treatment alongside their respective CRISPR NormZ-scores.(XLSX)  Click here for additional data file
Genes (5): RAD51B, RAD51C, RAD51D, XRCC2, XRCC3

Column: pgen.1010495.s017.xlsx-Sheet_1-PreyGene
Genes (281): ACOT7, ACSL4, ADAM7, ADRM1, AGFG1, AIF1L, AKAP8L, AKT2, ALG5, ALK, ALYREF, AMER1, ANXA7, AP1G1, AP2M1, APEX1, APOB, ARG1, ARHGEF3, ARID1B, ARID3A, ATAD1, ATAD2B, ATAD3B, ATP2B1, ATP6V1B2, AURKB, B3GAT3, BBX, BCKDK, BEND3, BIRC6, BLM, BLVRB, BMS1, BRCA1, CALML5, CAMK2B, CARHSP1, CASZ1, CCDC47, CDCA3, CDK11A, CDK6, CHCHD2, CHD5, CHERP, CHORDC1, CHTF18, CHUK, CIAPIN1, CIRBP, CKAP2, CNOT3, COASY, COPS4, COPZ1, CTR9, CTSB, CUL1, CUL4B, CYP51A1, DCLK1, DDX11, DDX47, DHFR, DHRS7B, DHX29, DNAJC10, DNAJC7, DR1, EDC3, EEF1A2, EIF3A, EIF3B, EIF3E, ELF2, ELL, ENO2, ENSA, ETFB, EXOSC9, FARP1, FASTKD2, FASTKD4, FBN3, FBRSL1, FDXR, FERMT2, FKBP3, FLII, FOXK2, FUS, FYN, GCLM, GFPT1, GIGYF2, GNAQ, GNAS, GPHN, GSTK1, H2AJ, H2AZ1, HADH, HELZ, HIP1R, HM13, HSPA4L, HSPH1, ICMT, IDE, IGF2BP2, IQGAP2, ITPR2, JUN, KIF18B, KIF1C, KIFC1, L3MBTL2, L3MBTL3, LARP4, LEMD3, LIG1, LIN28B, LUZP1, MAGT1, MAP2K7, MAPK1, MAPKAPK3, MAPRE1, MED23, MLF2, MRPL4, MRPS34, MRPS9, MTA3, MTDH, MTHFD1L, MTX2, NACC1, NAP1L4, NASP, NBEAL1, NCAPG, NDC1, NDUFA10, NEK9, NF2, NFAT5, NOC4L, NOP14, NOVA2, NPC1, NR2C2, NSD1, NTMT1, NUP54, NVL, OSBPL8, OSGEP, OXA1L, PACSIN2, PAK2, PAXBP1, PDS5A, PFAS, PFN1, PHACTR2, PHC3, PHF14, PHIP, PIGS, PITPNB, PKP1, PLS1, POF1B, POLRMT, PPIL3, PPP6R1, PREX1, PRKAR2B, PRKRA, PRP4K, PSMD8, PTCD3, PTPN1, PTPN11, PURB, PYCR2, PYGB, RAB21, RAB3GAP1, RAB7A, RABL3, RAD18, RAD51B, RAD51C, RAD51D, RBFOX2, RBM17, RER1, RFX1, RHOA, RHOT2, RIOK2, RNASEH2B, RPP30, RPS6KA2, RREB1, RRM1, RRP9, S100A8, SACM1L, SART1, SATB2, SBSN, SCAF11, SCUBE1, SEC23B, SEC61A2, SEC63, SERBP1, SF3B4, SF3B5, SFSWAP, SGTA, SKIC2, SLC2A1, SLK, SMAD4, SMARCB1, SMC4, SNTB2, SPCS3, SRCAP, SRSF5, SSR1, SSR3, STAT1, STK24, STRIP1, SUPT6H, SUZ12, SVIL, TBC1D10B, TEX264, TGM1, TIMM44, TJP2, TMEM165, TMTC3, TNPO3, TOR1AIP2, TPI1, TPR, TPX2, TRIM33, TSHZ3, TUBGCP2, TWF2, UBE2D2, UBE2M, UFC1, USP28, USP48, VPS29, VPS45, WDHD1, XRCC2, XRCC3, YKT6, YME1L1, YTHDF2, YWHAB, YY1, ZC3HAV1, ZMYM4, ZNF106, ZNF318, ZNF609, ZZEF1

Column: pgen.1010495.s009.xlsx-Chemoscreens_Olivieiri_et_al-Gene
Caption: agents that shares similarities to XRCC3 or RAD51C depletion (Figs 2G and S2D and **S4**)  Characterization of the common proximal interactors of the CX3 complex(XLSX)  Click here for additional data file
Genes (47): ACBD3, ALG5, AMER1, ATP6V1C1, CARS1, CASP8, CTPS2, DAP3, DDX49, DHX57, DNAJA2, DST, EFL1, ENOPH1, ERBIN, ERGIC3, FIRRM, GABPA, GNPAT, HBS1L, HEATR3, LCLAT1, MAIP1, MKRN2, NFS1, NIPSNAP2, NPAT, OCRL, PALD1, PDHX, PIP4K2C, PREP, PRORP, PTPMT1, PTPN1, RAB12, RAD51C, SEH1L, SLFN11, SP3, SUPT4H1, TUBGCP4, UBE2D3, UBE2Z, UBXN6, VPS26B, XRCC3

Column: pgen.1010495.s009.xlsx-PARPi_Screens_Zimmermann_et_al-Gene
Genes (16): ALG5, ATP6V1C1, CASP8, CTPS2, DST, ERGIC3, FIRRM, GABPA, HBS1L, PTPN1, RAB12, RAD51C, SEH1L, SUPT4H1, TUBGCP4, XRCC3
